Paper: PMC12060717
Source: Rummagene, which extracts columns of genes from supplementary tables. Genes are given as human symbols even where the study used another organism, and not in the table's order.

Column: oyaf067.nxml-Table_2-1L_ADO_n
Genes (9): ALK, BRAF, EGFR, MET, NTRK1, NTRK2, NTRK3, RET, ROS1
